Gene lists read by software from the paper's tables and supplementary files (Rummagene). Names were converted to human gene symbols, whatever the organism studied; row order is not kept.

Genes (265): H1-2, H2AC13, STIMATE-MUSTN1, OR14J1, CHRNA5, SBNO1, SLC68A1, OR2J1, ADAM22, GLYCTK, PGBD1, CHRNA3, ANKRD23, INA, SFMBT1, CHRNB4, RBKS, ALPK3, ZSCAN31, SNAP91, PHF1, TBX6, INO80E, CACNA1I, TRIM8, MMP16, SCAND3, BAG5, H2AC11, LMAN2L, BTN2A1, H4C11, SEPTIN3, NGEF, MAIP1, H2BC5, PTPRF, THOC7, GOLGA6L4, H2BC13, COA8, SLC25A40, TCF20, AKT3, GFRA3, RFT1, FIMP1, ZSCAN12, ZSCAN2, GDPD3, PPP1R13B, HFE, TLR9, YPEL3, MAPK3, VRK2, ZNF391, OR2J2, SPCS1, TYW5, GNL3, H4C3, ZNF322, ALDOA, WDR73, H3C4, ZFYVE21, SEMA4C, NAGA, H1-3, PPM1M, H2BC15, STAB1, NDUFA6, UQCC5, ZNF311, PSMA4, CNTN4, KMT5A, PALS2, ZNF592, MPHOSPH9, NAB2, COQ10B, WDR82, BTN3A1, ATXN7, SLC32A1, RILPL2, DNAH1, ITIH1, ACTR5, TAC3, HYKK, ZNF165, ACTR1A, HCN1, ABCB9, TWF2, PBRM1, CDC25C, SLC17A3, KCTD13, OR2B6, CACNA1C, RFTN2, HIRIP3, SNX19, C3orf49, MSRA, ZNF184, PHF7, ALAS1, OR2B2, BCL11B, FES, MYO1A, IREB2, TRMT61A, OSBPL3, TRIM27, TOMM34, DRD2, SLC17A1, PITPNM2, SLC17A2, ARL6IP4, FTCDNL1, ABCB1, SLC17A4, TRIM38, KDM3B, STAT6, ZBTB9, ASPHD1, PLEKHO1, SFXN2, BOLL, CUTA, SUFU, APH1A, TAOK2, MRPL33, HSPE1, CNNM2, BORCS7, NT5C2, CNNM3, ANKRD44, GLT8D1, MARS2, H2AC6, ESAM, H1-4, STK4, GRIN2A, H1-5, FURIN, C1orf54, H2BC11, CARMIL1, TFAP2B, ZNF804A, CKB, MUSTN1, PPP1R16B, VSIG2, DOC2A, CYP2D6, BTN2A2, ITIH4, H3C12, BANK1, H1-1, PSMD6, H2AC7, CA14, RUNDC3B, KCNJ13, DBF4, WBP1L, KLC1, WBP2NL, NRGN, H2BC12, NMB, OR2J3, GPX6, ZSCAN9, ITIH3, BAP1, PPP4C, ZKSCAN3, OR2W1, NT5DC2, SEC11A, XRCC3, H2BC4, AS3MT, ZKSCAN8, HSPA9, GPX5, PRSS16, SYNGAP1, HSPD1, ZSCAN23, KDM4A, GIGYF2, DPYD, SNORC, PLCL1, TRANK1, SLC39A8, TSNARE1, MAD1L1, ANKRD39, ZKSCAN4, CACNB2, SEMA3G, TMEM219, C2orf69, KCNS1, HSPE1-MOB4, OR2B3, GSDME, VPS45, HMGN4, MTRFR, SMDT1, NKAPL, KIFC1, NEMP1, NEK4, BTN3A3, OGFOD2, ZSWIM6, GRM3, BTN3A2, BAK1, NISCH, TLCD3B, STIMATE, ABT1, BABAM2, ZSCAN16, SPATS2L, PRSS35, PHETA2, SF3B1, ADAMTSL3, ANKS1B, ANP32E, CNNM4, ARL3, BTN1A1, CTNNA1, SCGN, POM121L2, CDK2AP1, CYP17A1, MOB4, ETF1, PCGF6, FAM53C, H1-6
Column: mmc3.xlsx-2H_F2_Positional_Mapping-Unnamed_2
Caption: identified 26 and 59 independent loci associated with F1 and F2, respectively (Table 2; **Tables S2**)  Table S2. Multivariate GWAS results for F1 and F2, related to Figure 3

Genes (285): POM121L2, SLC39A8, FES, STAT6, ZSCAN12, H2BC3, OGFOD2, HFE, ZNF804A, FIMP1, MSRA, ZBTB9, ZSWIM6, MAD1L1, OR14J1, CHRNA3, SMDT1, KDM3B, THOC7, NEMP1, GFRA3, H2AC17, H1-2, H4C12, CYP17A1, PRSS16, PSMA4, SEMA3G, H4C5, C3orf49, FTCDNL1, SCGN, CTNNA1, WBP2NL, TRIM8, ITIH3, SLC17A1, SPCS1, H1-6, PITPNM2, PSMD6, NT5C2, ANP32E, GOLGA6L4, HSPD1, TLR9, BANK1, TRANK1, H2BC13, BAG5, KCNJ13, ZSCAN9, H1-5, C1orf54, OR2J1, HMGN4, ZNF184, H2BC5, BOLL, NAB2, MAPK3, INA, SLC17A4, CARMIL1, FAM53C, CDK2AP1, ZNF592, KIFC1, H4C13, KLC1, ASPHD1, RFTN2, NT5DC2, H4C4, TSNARE1, ALDOA, H2BC11, OR2W1, H2BC17, PLCL1, NKAPL, NGEF, CNNM2, ANKS1B, CNTN4, HSPA9, SLC17A3, SLC25A40, NDUFA6, MMP16, H4C9, H3C11, NISCH, GDPD3, NMB, STAB1, MRPL33, TLCD3B, ZNF391, KMT5A, WBP1L, COA8, H1-1, ABCB9, SFXN2, OR2J3, H3C3, H2BC14, ALAS1, GPX6, ACTR5, FNDC3A, PGBD1, H3C8, SYNGAP1, H4C1, H3C12, PPP1R13B, GRM3, ADAMTSL3, OR2B6, PCGF6, SNX19, H3C10, PLEKHO1, BTN2A1, RFT1, GIGYF2, BAK1, DRD2, SPATS2L, BCL11B, SLC32A1, CYP2D6, ITIH1, MARS2, CNNM4, CACNA1I, H2AC15, C2orf69, TRMT61A, VSIG2, CHRNA5, H1-3, H2BC12, PRSS35, BORCS7, GNL3, SNORC, GLYCTK, INO80E, TCF20, H2AC7, SLC17A2, PTPRF, CA14, MOB4, H4C2, PPP1R16B, COQ10B, SLC68A1, MUSTN1, H2AC11, CKB, KDM4A, ANKRD39, H3C6, OSBPL3, ZNF165, UQCC5, MPHOSPH9, ANKRD44, WDR73, VRK2, SEC11A, H2BC15, HSPE1-MOB4, AS3MT, ZSCAN23, ZSCAN2, LMAN2L, TWF2, GSDME, AKT3, KCTD13, ABCB1, ETF1, H2AC16, ZNF322, BABAM2, H3C2, BAP1, ANKRD23, HCN1, OR2J2, CDC25C, SEMA4C, BTN3A2, H3C1, TRIM27, FURIN, RILPL2, TYW5, ARL3, ZKSCAN8, VPS45, ADAM22, STIMATE, H2AC12, SF3B1, DNAH1, ESAM, ACTR1A, APH1A, TBX6, ABT1, PBRM1, RBKS, BTN3A1, ZSCAN16, HIRIP3, OR2B3, ATXN7, SUFU, H2AC6, RUNDC3B, CHRNB4, BTN3A3, SBNO1, ZFYVE21, PPM1M, NEK4, DOC2A, PPP4C, OR2B2, DPYD, ITIH4, SFMBT1, NAGA, CACNA1C, TRIM38, PHF1, H2AC13, ZSCAN31, MTRFR, STIMATE-MUSTN1, GRIN2A, GLT8D1, ARL6IP4, H2AC14, HYKK, ZKSCAN3, TOMM34, WDR82, DBF4, H4C11, SNAP91, H2AC4, TMEM219, YPEL3, IREB2, GPX5, BTN1A1, NRGN, STK4, MYO1A, KCNS1, SCAND3, ZNF311, TFAP2B, CACNB2, TAOK2, ZKSCAN4, HSPE1, CNNM3, PHETA2, PHF7, BTN2A2, TAC3, CUTA, H4C3, H1-4, XRCC3, ALPK3, H3C4
Column: mmc3.xlsx-2H_F2_Positional_Mapping-Unnamed_9
Caption: identified 26 and 59 independent loci associated with F1 and F2, respectively (Table 2; **Tables S2**)  Table S2. Multivariate GWAS results for F1 and F2, related to Figure 3

Genes (124): CHRNA3, RING1, SUFU, HYKK, KMT5A, ZSCAN9, FURIN, SLC68A1, SNX19, ZNF322, MSRA, FTCDNL1, YPEL3, PRSS16, ACTR1B, ACTR5, ZNF391, TSNARE1, TRANK1, FAHD2B, WDR73, BORCS7, ZSCAN23, CACNA1C, TAPBP, NDUFA6, BTN3A3, NAGA, PPP1R13B, VSIG2, DENR, MRM2, SFMBT1, PLEKHO1, ARTN, GLT8D1, LEMD2, THOC7, APH1A, SF3B1, ZKSCAN3, ZSCAN16, COA8, OGFOD2, BTN3A2, VPS52, RUNDC3B, GSDME, PGBD1, SEMA3G, BTN2A1, DMTF1, ANKRD36, PHETA2, PTPRU, BAK1, CENPM, BAG5, AS3MT, ZNF184, CYP2D6, ANKRD44, MARK3, RPRD2, NMB, ZCCHC8, NMUR2, REEP2, BTN3A1, RFT1, GNL3, H2BC12, MMP16, NEK4, ALPK3, GRIN2A, ASPHD1, BTN2A2, ARL3, NT5DC2, PITPNM2, CHRNA5, L3MBTL2, SCAND3, POC1A, CNNM4, SNORC, INO80E, ZKSCAN8, STIMATE, NT5C2, ZSCAN31, KIF26A, C6orf62, TYW5, ADAMTSL3, DNAH1, UQCC2, PRSS55, LRRFIP2, MAPK3, CKB, LMAN2L, VPS45, TBX6, CCDC62, PRSS35, WBP2NL, GLYCTK, CALHM2, SPCS1, CNNM2, TDRD9, XRCC3, BOLA2, ZAP70, CYP17A1, DEPDC1B, GDPD3, SFXN2, SMDT1, CDC23, PPM1M, ITIH4
Column: mmc3.xlsx-2I_F2_eQTL_Mapping-Unnamed_1
Caption: identified 26 and 59 independent loci associated with F1 and F2, respectively (Table 2; **Tables S2**)  Table S2. Multivariate GWAS results for F1 and F2, related to Figure 3

Genes (125): PTPRU, COA8, PGBD1, ARTN, PLEKHO1, SLC68A1, MMP16, GNL3, ZKSCAN3, TBX6, BTN2A2, BTN3A3, SFMBT1, SUFU, TRANK1, ARL3, LEMD2, CHRNA5, CENPM, KMT5A, NT5C2, GRIN2A, CNNM2, ASPHD1, CYP17A1, ZSCAN9, XRCC3, FAHD2B, GLT8D1, MAPK3, ADAMTSL3, SFXN2, TYW5, NT5DC2, BTN3A1, SNORC, MARK3, NEK4, THOC7, CDC23, AS3MT, YPEL3, RUNDC3B, ACTR1B, SPCS1, CKB, OGFOD2, CNNM4, DENR, ITIH4, ZSCAN23, PRSS55, RING1, DNAH1, CALHM2, FTCDNL1, PRSS35, C6orf62, ZSCAN31, ANKRD36, LMAN2L, ZNF184, DEPDC1B, ZCCHC8, H2BC12, ZKSCAN8, WBP2NL, POC1A, SF3B1, KIF26A, PPP1R13B, RPRD2, SMDT1, STIMATE, LRRFIP2, BAK1, ACTR5, CYP2D6, BAG5, PITPNM2, NMB, ZNF322, BTN3A2, ANKRD44, CACNA1C, ALPK3, RFT1, SEMA3G, GSDME, NDUFA6, TAPBP, ZSCAN16, HYKK, GLYCTK, BTN2A1, REEP2, PRSS16, DMTF1, APH1A, SNX19, INO80E, NMUR2, BORCS7, NAGA, MSRA, TDRD9, ZNF391, TSNARE1, UQCC2, VSIG2, VPS45, SCAND3, FURIN, PHETA2, VPS52, WDR73, ZAP70, L3MBTL2, BOLA2, MRM2, GDPD3, SEPTIN1, CCDC62, PPM1M, CHRNA3
Column: mmc3.xlsx-2I_F2_eQTL_Mapping-Unnamed_2
Caption: identified 26 and 59 independent loci associated with F1 and F2, respectively (Table 2; **Tables S2**)  Table S2. Multivariate GWAS results for F1 and F2, related to Figure 3

Genes (125): HYKK, SCAND3, CCDC62, TAPBP, LEMD2, NEK4, RPRD2, CKB, NAGA, SF3B1, RING1, BTN2A1, CALHM2, ZAP70, SNORC, ACTR5, VPS45, TRANK1, ANKRD36, DMTF1, COA8, WBP2NL, STIMATE, KMT5A, VPS52, SMDT1, GSDME, SFMBT1, THOC7, GNL3, ZSCAN16, CDC23, L3MBTL2, BTN2A2, XRCC3, TDRD9, PRSS55, SFXN2, OGFOD2, NMUR2, ARL3, SUFU, ZSCAN9, WDR73, MARK3, BOLA2, NT5DC2, ZNF322, CNNM4, POC1A, LRRFIP2, CYP17A1, ASPHD1, ALPK3, BTN3A1, PPM1M, AS3MT, SLC68A1, PHETA2, YPEL3, ZCCHC8, RFT1, MSRA, PITPNM2, SPCS1, GDPD3, ZKSCAN3, BAK1, CENPM, SEMA3G, BTN3A2, C6orf62, LMAN2L, ADAMTSL3, BAG5, UQCC2, GLT8D1, FURIN, ZNF391, ZSCAN23, NMB, ZSCAN31, BTN3A3, PGBD1, VSIG2, MRM2, ARTN, DNAH1, DEPDC1B, PRSS16, H2BC12, MMP16, ANKRD44, FNDC3A, PRSS35, DENR, CHRNA3, MAPK3, PTPRU, NDUFA6, SNX19, PLEKHO1, CNNM2, CHRNA5, FAHD2B, ZKSCAN8, BORCS7, PPP1R13B, REEP2, RUNDC3B, ITIH4, FTCDNL1, GLYCTK, TSNARE1, ACTR1B, NT5C2, KIF26A, TYW5, GRIN2A, INO80E, TBX6, CACNA1C, CYP2D6, APH1A, ZNF184
Column: mmc3.xlsx-2I_F2_eQTL_Mapping-Unnamed_9
Caption: identified 26 and 59 independent loci associated with F1 and F2, respectively (Table 2; **Tables S2**)  Table S2. Multivariate GWAS results for F1 and F2, related to Figure 3

Genes (388): TBC1D10B, PAIP2, GALNT10, HSPA9, SPATS2L, ZBTB22, BTN1A1, NSUN6, PBRM1, ZCCHC8, H3C1, GLRA1, SPNS1, TSNARE1, ZBTB9, ATP5F1B, IREB2, CCDC134, SYNGAP1, TLR9, TIGD1, RPL29, DAXX, PDCD11, LRRTM2, BAZ2A, ATP6V0A2, VPS33A, H1-5, TAPBP, ARL5B, ORAI1, ARNT, ZSCAN16, CIB2, SF3B1, VPS45, H3C15, ZFYVE21, WDR82, RIPPLY2, UNC5D, H4C9, PI4KB, PLET1, CCDC92, LDB1, H2BC17, RNF40, PTBP2, GRM4, PGAP1, DCDC2, SZT2, MVP, BTN3A2, TCTN2, PDZD7, H2BC9, H3C2, ZG16, DNAH1, TIPE2, MALSU1, H2AC18, CKB, CALHM2, ZKSCAN4, DENR, MLXIP, TLCD3B, TMED3, MSRA, GTF2H3, DCP1B, NEURL1, CYP17A1, BTN3A1, PRIM1, ITIH1, INA, PCGF6, MRPL33, TARS2, SEC11A, BTN2A1, PGBD1, IBTK, H3C6, RASSF1, H2AC13, H2AC4, UQCC2, H3C11, PHETA2, PHF5A, VRK2, RPS18, BCL7C, STIMATE, HSD17B8, CCDC126, ARL3, TAOK2, CARMIL1, ZNF668, TAB1, SEZ6L2, TYW5, ATP5MK, BAP1, STIMATE-MUSTN1, POC1A, H2AC12, GBF1, COXFA4L2, H2AC7, ZNF646, ZNF629, PPM1M, SATB2, TFAP2D, ZNF322, BCO2, WBP1L, PROB1, H4C5, RSRC2, H2BC15, H3C10, PITPNM2, CALHM3, SCGN, MRM2, PLCL1, BZW1, PSMA4, CIAO1, H2BC11, PPP4C, ADAMTS15, OSBPL3, RPEL1, SIL1, SGO2, PEAK1, H4C7, ELOVL3, MEI1, OR2H2, SAG, XPO6, ST3GAL3, CXXC5, ZKSCAN3, HYAL2, GARIN6, ERCC8, TWF2, SEMA3G, TBX18, H3C12, ATP2A1, CIART, ZSCAN9, ZNF48, UBE2D2, AS3MT, INPP5D, CLIP1, MPHOSPH9, ERI1, SLC25A40, FKBP4, H4C2, H2AC8, SEPHS2, H2BC13, CYB561D2, FBXL15, C10orf95, H3C8, ACO2, CDC23, SLC25A17, ECM1, REEP2, NCAPH, NUPR1, CTNNA1, NUDT3, ZSCAN12, NUDT1, NFATC2IP, PITX3, H4C3, NKAPL, H2AC16, ZBTB16, ARTN, HSPE1-MOB4, CYB5R4, ANKS1A, ANKRD9, PHKG2, B3GALT4, H3C7, DBF4, NPRL2, PHF7, HPS6, ZNF391, SBNO1, SCNM1, H2AC11, KMT5A, BAK1, SNU13, C1orf210, TMEM115, TDRD9, MTMR11, ZNF785, HSD17B6, NGEF, DNAJC18, MYL11, PPP1CB, C1orf56, IPO11, EIF5, SNX7, EIF2B1, ALDOA, BTN3A3, OGFOD2, C3orf49, EGR1, SLC39A7, H3C14, CTF1, HFE, TMOD4, TAF11, FBRS, GMNN, CUEDC2, H1-3, LMAN2L, NACA, C2orf69, DEPDC1B, STAB1, BTN2A2, SF3B4, PRSS16, C6orf62, GRIA1, WDR73, CLK1, ADAMTS8, H2BC12, TRMT61B, SLC68A1, SNORC, HIRIP3, TMEM127, ZNF688, HSPE1, ARID5A, MAZ, ZMYND10, MIEF1, SNX14, H4C6, H1-2, PPRC1, MATR3, PRR14, ZKSCAN8, MCHR1, OTUD7B, ABHD14B, H3C4, H1-6, RGL2, POLR3H, CFAP119, SMDT1, H4C8, KIFC1, MARK3, HNRNPA0, SPATA24, FBXL19, GPX5, TMPRSS5, DPYD, CTSK, DIMT1, H4C13, H2AC17, CDC25C, MARS2, SUFU, ALPK3, ZNF664, SKIC8, EIF4E2, SRCAP, SREBF2, PTPRF, H4C12, GNL3, H2BC14, ACTR1A, XRCC3, HMG20A, GIGYF2, CALHM1, KIF22, TUSC2, CCDC62, ALAS1, ZBTB39, SLC23A1, ZNF184, IDH3A, RFLNA, KNTC1, GPX6, SHMT2, ELOVL1, RING1, H4C4, MED8, NDUFAF2, ATP5MJ, NFAM1, SFXN2, VPS52, IP6K3, TSPAN9, MLLT11, KDM3B, SLC32A1, SFXN3, INO80E, CDIPT, HIP1R, CD2BP2, KDM2B, H4C11, RXRB, TOMM34, ZNF771, ZSWIM6, NNAT, CCDC150, CUTA, DNAJA4, SCAND3, H4C1, CYCS, NT5C2, TMEM184A, GRM3, ZSCAN2, KCTD18, SGSM3, H2AC19, APOBEC3C, KCNS1, GLYCTK, MAPK3, DDX55, WDR43, H2AC15, CDK2AP1, CA14, PRKCD, TTC12, ASPHD1, H2AC14, MTRFR, CNNM4, ADSL, ATXN2L
Column: mmc3.xlsx-2J_F2_Chromatin_Mapping-Unnamed_1; mmc3.xlsx-2J_F2_Chromatin_Mapping-Unnamed_9
Caption: identified 26 and 59 independent loci associated with F1 and F2, respectively (Table 2; **Tables S2**)  Table S2. Multivariate GWAS results for F1 and F2, related to Figure 3

Genes (358): CDK2AP1, C3orf49, BTN3A2, DCDC2, UQCC2, ZBTB16, BZW1, PRIM1, MAPK3, TMOD4, H1-2, VRK2, CYB561D2, INA, CUTA, PHF7, H3C15, HSD17B8, MYL11, PROB1, H3C4, INPP5D, KDM2B, C10orf95, H2BC11, TSPAN9, GTF2H3, SGSM3, TUSC2, TBC1D10B, H2BC12, TOMM34, PITPNM2, ARNT, CCDC62, RASSF1, PRR14, H4C8, ZNF785, RIPPLY2, CXXC5, STIMATE, XRCC3, RPEL1, UBE2D2, PLCL1, H2AC11, ZNF391, SATB2, PPP1CB, MPHOSPH9, ALPK3, FBXL19, ADAMTS15, SLC25A40, IBTK, NACA, TDRD9, CTF1, FBXL15, ANKS1A, KNTC1, ARTN, MAIP1, MLXIP, CIAO1, MTRFR, ECM1, CDC23, PSMA4, MSRA, ZSCAN12, PBRM1, CTNNA1, ALDOA, PPRC1, SPNS1, RNF40, BAP1, HSD17B6, HNRNPA0, KIF22, SNORC, ATP5F1B, SPATA24, TWF2, NGEF, NPRL2, PI4KB, TIGD1, MRPL33, H3C14, EIF2B1, SYNGAP1, MLLT11, DAXX, CNNM4, PGBD1, ELOVL1, XPO6, ANKRD9, SBNO1, ERI1, MRM2, NCAPH, MAZ, C2orf69, MATR3, GPX5, SF3B1, NEURL1, H3C12, RING1, RGL2, BAK1, HMG20A, TMEM184A, ADSL, MALSU1, DDX55, H1-5, SHMT2, TLR9, CCDC134, PGAP1, KMT5A, CLIP1, AS3MT, TMPRSS5, CA14, SLC32A1, ZSCAN9, CD2BP2, TBX18, ZBTB39, SUFU, GARIN6, BTN3A1, TSNARE1, TAF11, GMNN, WDR82, EGR1, HIRIP3, ZKSCAN3, ACTR1A, CALHM2, PITX3, ARL5B, GLRA1, PPP4C, GPX6, TMEM115, H1-3, PRKCD, CCDC92, DNAJA4, ZSCAN2, MARS2, INO80E, CIB2, STIMATE-MUSTN1, GLYCTK, HSPE1-MOB4, ACO2, BCO2, TAOK2, SNU13, C6orf62, SLC39A7, NUDT3, NUPR1, IDH3A, TARS2, NFATC2IP, C1orf210, SMDT1, COXFA4L2, STAB1, ZNF629, TYW5, CALHM1, HFE, ABHD14B, TTC12, DNAH1, SLC25A17, HYAL2, GRM3, CCDC126, IPO11, ZNF771, KIFC1, EIF5, ERCC8, MED8, ZNF664, TLCD3B, UNC5D, OSBPL3, CYCS, ZBTB22, LRRTM2, SFXN3, BCL7C, PEAK1, ZBTB9, SLC68A1, GALNT10, TFAP2D, ZNF668, ZCCHC8, PDZD7, VPS33A, ZSCAN16, NUDT1, H4C3, GIGYF2, NFAM1, MARK3, PDCD11, TAB1, SEMA3G, SIL1, VPS45, MEI1, CKB, ZMYND10, DPYD, BTN2A1, LDB1, GNL3, ATXN2L, VPS52, CFAP119, ARID5A, ZFYVE21, TCTN2, PPM1M, ZNF688, BTN1A1, HSPE1, ALAS1, TAPBP, CIART, PTBP2, H2BC15, CYP17A1, H1-6, BAZ2A, DIMT1, DENR, ITIH1, RPL29, SEPTIN1, CDC25C, ATP6V0A2, MTMR11, PCGF6, CTSK, LMAN2L, ZNF646, CDIPT, NDUFAF2, NKAPL, IP6K3, GBF1, ATP5MK, WBP1L, CYB5R4, EIF4E2, SREBF2, HIP1R, SEPHS2, PTPRF, ARL3, H2BC13, MVP, SF3B4, SPATS2L, OR2H2, SCAND3, MCHR1, SRCAP, WDR73, SFXN2, H2AC7, SCGN, FKBP4, BTN2A2, ATP2A1, FBRS, PLET1, ZKSCAN8, ZNF48, DNAJC18, ST3GAL3, SAG, RSRC2, BTN3A3, RXRB, ADAMTS8, TMED3, DEPDC1B, RPS18, WDR43, PHKG2, H2AC13, ZNF184, HSPA9, MIEF1, GRM4, CALHM3, KCTD18, GRIA1, C1orf56, IREB2, ZSWIM6, ZNF322, REEP2, POC1A, CARMIL1, OGFOD2, KDM3B, PRSS16, H4C11, HPS6, TRMT61B, ELOVL3, PAIP2, SGO2, TIPE2, POLR3H, NSUN6, NT5C2, ZKSCAN4, PHF5A, ASPHD1, SEZ6L2, NNAT, ZG16, APOBEC3C, SLC23A1, B3GALT4, SZT2, TMEM127, ATP5MJ, CLK1, DBF4, CUEDC2, SNX7, KCNS1, DCP1B, CCDC150, SNX14, SKIC8, PHETA2, SEC11A
Column: mmc3.xlsx-2J_F2_Chromatin_Mapping-Unnamed_2
Caption: identified 26 and 59 independent loci associated with F1 and F2, respectively (Table 2; **Tables S2**)  Table S2. Multivariate GWAS results for F1 and F2, related to Figure 3

Genes (110): CRHR1, SGIP1, GRM5, CNTNAP5, TFAP2B, DALRD3, TOX, OR12D3, H1-5, HYAL1, BTN2A1, WNT3, MST1, PFDN1, TCF4, CSMD3, PSORS1C1, MON1A, COA8, OR5V1, SLC30A9, FAM120A, BEND4, PTPN9, TCTA, GMPPB, H2BC15, SIN3A, USP4, HLA-B, OR2B2, APEH, H2AC16, KLHDC8B, SHPRH, KLC1, C3orf62, CCDC71, CISH, DRD2, H4C13, ZNF311, MVK, NICN1, BAG5, FURIN, TENM2, MST1R, ATP6V1G2, ARIH2, CSE1L, H2AC14, SLC25A20, RNF123, BTBD18, ZKSCAN4, FNIP2, CAMKV, LAMB2, TMEM106B, BTN3A2, RBM6, TRIM27, CDHR4, TRMT61A, H3C11, MSH5, LIN28B, MMAB, DCAF4L1, XRCC3, TRAIP, RBM5, USP19, ZDHHC5, DAG1, HS6ST3, GNAI2, CUX2, MAPT, WDR6, IFRD2, SORCS3, AKT3, PGBD1, AMIGO3, RHOA, QRICH1, SPMIP2, KANSL1, CIMIP7, UBA7, DCC, TAFA2, TNXB, CLIC1, H2BC13, ERBB4, ATF6B, IP6K1, TUSC2, GSDME, PRKAR2A, SEMA3F, BSN, PLEKHM1, P4HTM, NSF, PDE1C, IHO1
Column: mmc3.xlsx-2K_F1_MAGMA_GGWAS-Table_S2K_Gene-based_association_results_for_F1
Caption: identified 26 and 59 independent loci associated with F1 and F2, respectively (Table 2; **Tables S2**)  Table S2. Multivariate GWAS results for F1 and F2, related to Figure 3

Genes (106): FAM120A, PRKAR2A, BAG5, TNXB, QRICH1, CISH, DCC, FNIP2, PFDN1, WNT3, SPMIP2, MST1R, CNTNAP5, ARIH2, APEH, CDHR4, AMIGO3, USP4, KANSL1, RNF123, ZNF311, CCDC71, IHO1, MON1A, TENM2, DRD2, BTN3A2, USP19, UBA7, AKT3, SHPRH, IFRD2, GRM5, OR5V1, CRHR1, TUSC2, CUX2, SLC25A20, TRMT61A, IP6K1, HYAL1, PTPN9, ZDHHC5, ATF6B, XRCC3, TRIM27, BTBD18, WDR6, CLIC1, H2BC15, BSN, TCF4, TCTA, COA8, DALRD3, LIN28B, LAMB2, ZKSCAN4, GSDME, PGBD1, SEMA3F, MAPT, BTN2A1, MVK, TAFA2, FURIN, OR2B2, DCAF4L1, GNAI2, SIN3A, SLC30A9, SORCS3, ATP6V1G2, CSMD3, OR12D3, TMEM106B, RHOA, SGIP1, TRAIP, KLC1, C3orf62, MSH5, PSORS1C1, PDE1C, DAG1, MST1, NICN1, TFAP2B, TOX, CAMKV, H2BC13, CIMIP7, HS6ST3, NSF, KLHDC8B, CSE1L, PLEKHM1, RBM5, RBM6, MMAB, HLA-B, BEND4, ERBB4, GMPPB, P4HTM, H1-5
Column: mmc3.xlsx-2K_F1_MAGMA_GGWAS-Unnamed_1
Caption: identified 26 and 59 independent loci associated with F1 and F2, respectively (Table 2; **Tables S2**)  Table S2. Multivariate GWAS results for F1 and F2, related to Figure 3

Genes (230): SDCCAG8, COA8, ATG13, BTN2A1, ZSWIM6, MRPL33, EDC4, OGFOD2, GFOD2, BORCS7, PCDHA8, ZFYVE21, MARK2, STIMATE-MUSTN1, REEP2, PLA2G15, TSNAXIP1, ATF6B, C16orf86, PCDHAC1, TAOK2, GALNT10, ETF1, PCDHA5, CREB1, PHF1, HFE, SPATS2L, ATP6V1G2, RBKS, WBP2NL, CDK2AP1, H2BC5, NDUFA2, MPHOSPH9, INO80E, GNL3, BCL11A, PCDHA9, ATP6V0D1, RANBP10, PPP1R13B, BTN3A2, HLA-B, AS3MT, ANKHD1, VPS45, SETD6, MRPS33, MSH5, ZNF322, PPP1R16B, ZSCAN12, ARHGAP1, NKAPL, ZKSCAN8, ZNF165, H3C11, PCDHA12, HSPE1, SPCS1, SF3B1, TRIM38, OR2B2, PCDHA4, ANKS1B, KMT5A, NUTF2, TNXB, SLC17A1, DPEP2, MTRFR, PCDHA7, AP3B2, H3C12, ZFP57, NT5DC2, NMB, NAGA, ANKHD1-EIF4EBP3, NRGN, MAPK3, NT5C2, GIGYF2, SYNGAP1, ALPK3, EHMT2, ZMAT2, ZSCAN2, PCDHA11, PSKH1, WHR1, ZSCAN23, HARS1, ABCB1, PCDHA10, IK, SLC12A4, HLA-DQB1, MAD1L1, TYW5, TMEM219, NRN1L, HCN1, MACROD1, WDR73, SNAP91, MUSTN1, HLA-DQA1, NEK4, ZBTB9, WDR55, ZSCAN31, SPTBN2, LCAT, ZSCAN16, GMIP, BAG5, H2AC16, NAB2, ZNF365, RFTN2, UQCC5, MOB4, ZKSCAN3, PCDHA6, MSRA, FOXP1, KCTD13, NDUFA6, PCDHA3, CPEB1, C2orf69, HAPLN4, HSPA9, H1-5, STAB1, TSNARE1, CHUK, ATXN7, THOC7, CYP17A1, POM121L2, GLT8D1, TCF4, CACNA1I, FURIN, IREB2, SEC11A, PTGIS, BCL11B, SFMBT1, SLC4A9, ABT1, DGKZ, H4C1, LRRC57, RETREG2, PGBD1, AMBRA1, HARS2, SNAP23, PRKD1, VRK2, AKT3, PBRM1, HSPA1A, ACTR5, ZNF592, PCDHA1, PRRT1, XRCC3, H3C3, CHRNA3, TLR9, CACNB2, DPEP3, ESRP2, ZSCAN9, TFAP2B, CENPT, RCOR2, ZKSCAN4, ITIH1, PARD6A, NGEF, RPS6KA2, ZBED4, SLC44A4, HSPE1-MOB4, CLIC1, ZFAND2B, PCDHA13, TSSK6, KCNB1, H4C13, SP4, TRANK1, STIMATE, PCNX1, NEU1, CACNA1C, H2BC13, PITPNM2, HARBI1, ITIH4, PCDHA2, HSPD1, SLC17A3, CNNM2, LETM2, ARL6IP4, H2AC14, KLC1, DPYD, ITIH3, TSBP1, KCNJ13, PPP2R2B, STK4, TMED6, ABCB9, CWF19L1, FES, GATAD2A, CHRNA5, ALG12, NIP7, PLEKHO1, H2BC15
Column: mmc3.xlsx-2L_F2_MAGMA_GGWAS-Table_S2L_Gene-based_association_results_for_F1
Caption: identified 26 and 59 independent loci associated with F1 and F2, respectively (Table 2; **Tables S2**)  Table S2. Multivariate GWAS results for F1 and F2, related to Figure 3

Genes (225): PCDHA1, NGEF, PCDHA12, CACNA1C, HSPD1, HCN1, LETM2, SDCCAG8, ANKHD1, FOXP1, TSBP1, ANKS1B, INO80E, TYW5, MSH5, RPS6KA2, SLC4A9, NDUFA6, PCDHA3, ZKSCAN4, TCF4, PCDHA4, SF3B1, OGFOD2, GNL3, ZSCAN12, AP3B2, KCNJ13, BORCS7, SPCS1, NEK4, MSRA, SEC11A, CHRNA5, SNAP91, KCNB1, RCOR2, IK, GMIP, TMED6, ITIH3, REEP2, TAOK2, SNAP23, COA8, GATAD2A, AS3MT, THOC7, ALPK3, MTRFR, NIP7, ABCB1, MUSTN1, HLA-DQB1, BCL11A, HLA-B, ZFYVE21, ZNF592, MRPS33, BCL11B, PCDHA13, BTN3A2, SYNGAP1, PHF1, PLEKHO1, PTGIS, PCDHA6, ZSCAN31, HSPA1A, PCDHA10, HLA-DQA1, PITPNM2, ARL6IP4, ZNF365, ZBTB9, PCDHA8, GALNT10, LRRC57, DPEP2, NAB2, TFAP2B, CPEB1, NRGN, ARHGAP1, ITIH4, CREB1, ZNF322, EDC4, DGKZ, MARK2, SPTBN2, SLC12A4, H3C12, FURIN, FES, CDK2AP1, ITIH1, AKT3, CACNA1I, CYP17A1, ATF6B, EHMT2, ABCB9, IREB2, HAPLN4, HARBI1, VRK2, ATXN7, BAG5, ZNF165, ZFP57, NRN1L, MAD1L1, BTN2A1, NMB, VPS45, HSPE1-MOB4, TSSK6, ZSCAN23, H2BC15, HSPE1, NKAPL, PCDHA7, DPYD, HSPA9, PCNX1, KMT5A, STIMATE, ZBED4, AMBRA1, SEPTIN3, STIMATE-MUSTN1, SPATS2L, MACROD1, ESRP2, PCDHA2, NT5DC2, PLA2G15, PPP1R13B, ZKSCAN3, TRANK1, WHR1, PGBD1, SLC17A3, ZMAT2, PCDHA9, TMEM219, CHRNA3, WDR73, STAB1, NT5C2, KCTD13, CLIC1, ETF1, NEU1, KLC1, PCDHAC1, PSKH1, MOB4, CACNB2, GIGYF2, CHUK, XRCC3, MAIP1, DPEP3, SETD6, ANKHD1-EIF4EBP3, MAPK3, NAGA, PBRM1, PRKD1, SLC17A1, POM121L2, MRPL33, HFE, C16orf86, PCDHA11, SP4, MPHOSPH9, CWF19L1, NUTF2, ATG13, ZSCAN16, RETREG2, C2orf69, WBP2NL, LCAT, NDUFA2, PCDHA5, SFMBT1, CNNM2, ATP6V0D1, H1-5, WDR55, TSNARE1, SLC44A4, TRIM38, HARS2, TSNAXIP1, UQCC5, ZSCAN9, RANBP10, ABT1, PPP2R2B, PPP1R16B, CENPT, HARS1, H2BC13, GLT8D1, RFTN2, RBKS, H2BC5, ZKSCAN8, ZFAND2B, PARD6A, OR2B2, STK4, ZSCAN2, PRRT1, ZSWIM6, TNXB, GFOD2, ACTR5, ALG12, ATP6V1G2
Column: mmc3.xlsx-2L_F2_MAGMA_GGWAS-Unnamed_1
Caption: identified 26 and 59 independent loci associated with F1 and F2, respectively (Table 2; **Tables S2**)  Table S2. Multivariate GWAS results for F1 and F2, related to Figure 3

Genes (48): KLHDC8B, SEMA3B, ZNF311, XRCC3, H3C6, TRMT61A, CYB561D2, SLC38A3, CKB, NCKIPSD, WDR6, RHOA, HLA-B, C4A, PGBD1, SPINK8, SLC30A9, PRSS16, MAN2C1, RBM6, TCF19, PRKAR2A, DCAF4L1, AMT, NDUFAF3, ABCF1, BEND4, P4HTM, MST1, CELSR3, GSDME, HEMK1, QRICH1, INKA1, GMPPB, UBA7, DDAH2, RNF123, MST1R, NICN1, DALRD3, ZSCAN9, EHMT2, GPX1, CCDC71, C3orf18, HLA-C, BAG6
Column: mmc3.xlsx-2M_F1_SMultiXcan_Brain-Table_S2M_S-PrediXcan_results_for_F1
Caption: identified 26 and 59 independent loci associated with F1 and F2, respectively (Table 2; **Tables S2**)  Table S2. Multivariate GWAS results for F1 and F2, related to Figure 3

Genes (78): KCNG1, KCTD13, PRSS16, SNX19, MAPK3, BAG6, MPIG6B, ZSCAN23, ZNF311, GNL3, LTA, SCG3, ZSCAN9, HLA-C, HLA-DQB1, LY6G5B, ZSCAN31, ZSCAN26, TCF19, NMB, LY6G6C, CYP2D6, NISCH, ABT1, BTNL2, GLYCTK, STIMATE, ZNF184, SPCS1, BTN3A3, ZKSCAN3, EHMT2, PGBD1, SP4, INO80E, HLA-DMA, XRCC3, HLA-DPA1, SLC68A1, HFE, C4A, HLA-DQA1, DPP3, PCDHA8, PSMA4, C2, EP300, CCHCR1, PPM1M, PITPNM2, NT5C2, SMDT1, H2AC11, C4B, INA, WDR73, VPS45, CTSF, ZKSCAN8, NEK4, NAGA, GPANK1, DDAH2, H1-2, SFMBT1, PPP1R13B, PRSS35, MDK, ALPK3, ARL3, AS3MT, SFXN2, RRP9, CNNM2, ABCB9, TNFRSF13C, RNF5, BTN3A2
Column: mmc3.xlsx-2N_F2_SMultiXcan_Brain-Table_S2N_S-PrediXcan_results_for_F2
Caption: identified 26 and 59 independent loci associated with F1 and F2, respectively (Table 2; **Tables S2**)  Table S2. Multivariate GWAS results for F1 and F2, related to Figure 3

Paper: PMC9264403 (part 2 of 2)
